Gene lists read by software from the paper's tables and supplementary files (Rummagene). Names were converted to human gene symbols, whatever the organism studied; row order is not kept.

Genes (56): ARID1A, ARID1B, ARID2, ASXL1, ASXL2, ASXL3, ATRX, BAZ1A, BAZ1B, BRD2, BRD4, BRD7, CHD1, CHD2, CHD7, CTCF, DNMT3A, DNMT3B, DPF2, EP300, EZH2, HDAC1, HDAC2, HDAC3, HDAC4, HDAC8, KAT6A, KAT6B, KDM1A, KDM2A, KDM2B, KDM4A, KDM5B, KDM5C, KDM6B, KMT2A, KMT5B, MBD5, NSD3, PHC2, PHF12, PHF6, PHF8, POGZ, PRDM16, SATB2, SETBP1, SETD1B, SETD5, SIN3A, SMARCA2, SMARCA4, SMARCB1, SMARCC1, SMARCC2, SMARCE1
Column: v319.xml-Table_1-FACTOR

Paper: PMC10872612
